Paper: PMC10891682
Gene lists read by software from the paper's tables and supplementary files (Rummagene). Names were converted to human gene symbols, whatever the organism studied; row order is not kept.

Column: toxics-12-00100.nxml-Table_2-CYP_Types
Genes (5): CYP1A2, CYP2C19, CYP2C9, CYP2D6, CYP3A4
